Gene lists read by software from the paper's tables and supplementary files (Rummagene). Names were converted to human gene symbols, whatever the organism studied; row order is not kept.

Genes (8): EGFR TNFSF11 ERBB2 SLAMF7 KDR CD52 CD38 TNFRSF8
Column: MED-38-325.nxml--Antigens; MED-38-325.pdf-3-Antigens
Caption: events are encountered when applying MTTs, which represent a new generation of anticancer drugs.1, **2**  Approved therapeutic monoclonal antibodies (non‐ICIs) in oncology and the reported clinical cardiotoxicity/cardiovascular events from 2001 to May 2017CD52CD20EGFRVEGFRHER2RANKLERBB2CD30CD38SLAMF7Glycolipid GD2PDGFRα

Paper: PMC5763363
